Paper: PMC9708595 (part 1 of 25)
Source: Rummagene, which extracts columns of genes from supplementary tables. Genes are given as human symbols even where the study used another organism, and not in the table's order.

Column: 41380_2022_1621_MOESM2_ESM.xlsx-S1-gene_sets-exPFC1
Caption: All **1**  Supplementary tables
Genes (1348): C1orf115, EYA3, TDRD6, PCNT, ZER1, GLS, SCN3A, SLC26A4, KIFC3, SMYD5, GLRA3, SULT1A1, SCRT1, CTNNAL1, ZDHHC8, CAPS2, STXBP1, ZBTB49, CD276, GCNA, ELAVL2, KANSL3, SUSD5, PHACTR1, MYLIP, FMN1, GULP1, ARMC9, ABCC5, KLK7, C1orf159, CDHR1, NEMP1, R3HDM2, MFN1, FYRD1, TRNAU1AP, DCLK1, TMEM266, RBP4, RANGAP1, DNAH14, AREL1, LMO4, TOP6BL, PRKAR1B, SLITRK1, TRAF3, ADAM11, CERS6, COL12A1, STMN2, PDE7A, LAS1L, CDC7, GABRA4, ACTL6B, EFNA5, UBXN2B, KCNT2, MARK1, DGKZ, JPH4, SYT5, L3MBTL3, CCKBR, KIF21B, ANO5, GDPD1, DCC, GALNT9, RELL2, CLDN12, LAMB1, RAP1GAP, ABHD18, VWA5B2, AP3B2, MAN1A2, CDH22, IGSF8, NMRK1, WNK2, STEEP1, RTKN2, PTK7, KIAA1549, STH, PRPS2, CHML, CADPS, MSRA, RAB27B, FERRY3, UGGT2, HECW2, ANKRD49, CACNB4, SPIDR, CADPS2, CCDC144A, FADS6, PNMA3, PRSS12, HDAC4, CAMK2D, CPEB1, FHL2, MICAL3, AGAP2, NPTN, CIAPIN1, SKAP2, MSH2, REEP1, CXXC4, KCNB1, GNB3, SORCS1, LMTK2, ELAVL4, CACNA1B, MYL6B, RARB, CCDC24, SPTBN2, CUX2, SYT12, NEURL1, ETV5, CEMIP, COL6A1, TMEM132D, ZRANB3, SPRN, DELE1, COL11A1, FBXW7, FKBP11, FGF9, SNCA, ARPP21, ATAD3B, ITPR1, ARHGEF12, EPHX4, ESYT3, KHDRBS3, MLIP, RAB6B, PDZRN3, SLC29A1, MICAL1, NPAS2, DCAF6, ANKRD30B, TRAF5, ANKRD30BL, ANKRD39, PRELID3A, BABAM1, KALRN, ISG20L2, KHDRBS2, AGAP4, CCDC3, IQSEC3, KCNN1, RIPPLY2, RAD51AP2, SRRM4, PEX5, RPRML, NAB1, SLC25A46, SIDT1, SLC38A11, CFAP46, MDGA2, ATRNL1, MAST3, TMEM59L, MYO15A, CREG2, PHTF1, STARD4, RGS17, PLEKHA1, MAP2K5, CACNA1I, MLLT10, LZTS1, RCOR2, CPNE9, ST6GAL2, HECTD4, LDB2, OSBP2, TDRKH, MCHR2, CHN1, ASL, RYR2, FASTKD1, GLB1L3, RUNDC3A, PILRB, SLC41A2, DDRGK1, DYNC1LI1, AMDHD2, FBXO16, PPP1R16B, DPF1, SPIRE1, PASK, MAPK14, SNN, XYLB, TOLLIP, GLRB, CTDSPL, RASSF7, PKDCC, UBE2QL1, TSLIG3C, NELL1, ZNF827, LAMA2, TMEM151B, SERPINF1, CORO2A, PPP2R2C, CCDC154, OGFR, PPIP5K1, STXBP5, MPHOSPH9, ITPKA, HSF4, ICA1, MTCL1, SLC60A1, AARSD1, CCPG1, RALYL, RPUSD1, NAPEPLD, NECTIN3, HCN3, TBCK, C11orf87, OXR1, ZNF248, SMIM43, ST8SIA5, PTPRT, UBE2B, POLR3G, SGSM3, CDH10, RBM48, NHSL3, NEDD4L, MAP6, CEP76, IL12RB2, BRSK2, GABRB3, UNC13A, RBFOX3, CCDC34, SEMA6D, DENND3, ACTR2, ROCK2, CBLN2, NRSN1, LYSMD4, CBLN4, LRRTM3, FBXL12, SETD6, SATB1, GABRA1, LRRN3, RANBP9, GAP43, THEM6, SPATS2, NIP7, OGT, KIF5C, EVI5, PI4KA, RASAL1, EPHB6, CAMKK2, DCBLD2, SYP, TRIM9, BDH1, MTUS2, CLEC2L, L1CAM, KCNS1, BSN, URGCP, CD200, TAF1D, ZMAT4, TPK1, NIM1K, CBX7, NSMAF, SLITRK5, TAF5, DHFR, GPRASP2, SLC68A1, ATP8A2, CACNB3, NMNAT2, FOCAD, PCDH11X, RXFP1, HDIP1, KCNQ5, MRPL32, BMAL1, XKR6, TRAPPC8, PDIA2, OLFM3, DYNC2LI1, ANKRD20A1, NDUFA10, PHLDB2, CCDC57, NREP, FMC1-LUC7L2, NPTX1, SYCE1, LRRC20, MYO5A, CDK7, C3orf80, PRKAG2, ENTR1, PFAS, GPR180, FBXL6, TOP3A, CDON, SLC25A14, HR, CHRM3, TRIM14, VPS13A, NLK, POP1, EARS2, NSG1, SIRT5, MEF2C, CAMSAP3, ALDH1L2, BEND6, FBXO10, EPB41L4B, MLXIPL, HS3ST2, SNTB2, SLC39A10, PRDM2, RASAL2, KCNMA1, CLK4, GABRB2, KIAA0930, TSHZ3, PLEKHA6, LNX1, DUSP6, FAM13A, HIC2, FOXRED1, OTUD3, CCDC110, DLGAP1, INTS1, NUDT11, CUL9, PRKCZ, LRTM2, GABBR2, LARP1B, GPC1, SPTBN4, HLF, NECAB1, ST8SIA3, SLC35B1, PRMT8, JMJD1C, CGREF1, REPS2, SLC25A36, RBBP8, B4GALNT3, NIPAL2, GOLGA7B, CPNE5, PDE1B, PRKAR2B, KPNA1, RNF207, CARMIL1, IRAK1BP1, RBFOX1, SYBU, TSHZ2, NANOS3, L2HGDH, RAB11FIP4, ZNF625, TASP1, PCSK1, FBXL16, MPP7, ZYX, MACIR, IARS1, BTBD10, KIAA1549L, ZNF124, ORC6, BOLA3, ADGRB3, RNF144A, R3HDM1, SGSM1, LRRK1, LETM2, ALS2, CSMD1, DPY19L2, LINGO1, RCE1, SLC35D4, DPH1, RHOBTB1, ERC2, MIA2, LZTS3, GEN1, KCNJ9, ENC1, MROH1, GOLGA8A, P3H4, ANKRD36, KATNAL1, CNTN4, MPPED2, HAGHL, CIP2A, TMEM131L, IRAG2, POLN, GRB14, FITM2, RIMS1, TTL, GABRD, TFR2, STARD13, COA6, SYTL2, HARS1, DMKN, PLCB1, STK32C, KCNG1, B4GALT6, SIRPA, CELF4, CACNG3, GNB5, PLXND1, RTN4RL1, GRIA3, STEAP2, TPBG, PHLPP2, ZNF25, ATP2B2, DDX27, ENPP5, EMB, EPB41, UNC5D, LRRC2, KIAA0513, CPNE4, HOMER1, CATSPER2, TAMALIN, RAB11FIP1, KCNS2, MRAP2, PDZD7, CYRIA, ANKRD18B, SLC20A1, GOLT1B, ABCB9, NETO1, PLXNA1, NR3C1, RILPL1, SMYD3, PTPRK, NRG4, BICDL1, PKD1, TNFRSF25, ARHGEF3, PAK1, MGAT5B, MPPED1, ADRB1, TGFBR3L, CNTNAP1, NRGN, PIK3R1, FNDC5, C20orf203, CNTN3, MAPK9, ABCA7, NEIL1, SERPINI1, GFRA2, PWWP3B, TMEM268, PER2, ATXN7, ZNF785, MCF2L2, KCNK12, DRC4, TSPAN17, SLC44A5, DLG1, SYT13, ZNF382, PGM2L1, FRS3, TMEM196, TOX, SLC6A15, UNC80, FAXC, HSD11B1L, GPR61, DNM1, SCN3B, THRB, SEMA6C, CDH12, TBC1D19, INKA2, SYCP2, EPB41L2, FKBP3, CYRIB, SERGEF, KLHL42, BDP1, SRRM3, KLHL29, PLXNA2, COL23A1, SLC4A10, BEX5, GABRG2, OPN3, TRANK1, RUNX1T1, LRRTM4, EFNB3, KIAA0319, PEX6, PDE4D, NDST3, WIPF2, BTBD8, GPR158, FAM216A, TESPA1, FCHO1, CHST10, AIRIM, SORBS2, GPRASP1, KCNA1, SH2D5, DTWD2, BRICD5, SYNGR1, HDAC9, ACTN1, ZNF774, AXIN1, CACNG2, RAB37, MVD, ITGA2B, MAP3K21, NOL4, CSRNP2, MAPKBP1, CA11, KCTD8, HARS2, GRIA4, RGS6, CYP4X1, SIRT7, NPM2, PRRT3, DISP2, UPP1, TTC39B, NNT, SLC12A5, RPS6KL1, INTS15, CAMK2A, VRK1, DOP1B, CACNA1G, BZW2, CIT, POU2F2, C1orf167, MAP10, ZNF496, ADAM23, RUNDC3B, VGF, TRERF1, RHBDL1, ARL4D, GLS2, FBXL18, ESYT1, NCAPH2, TMEM14A, FRMPD4, ZDHHC11B, SKIC2, RASA2, GREM2, RAD54B, RUFY2, SH3GL2, ZFYVE28, HPRT1, ARHGEF28, PPM1L, DYNC1I1, STX1A, STXBP5L, FRRS1L, HNRNPU, KCNIP4, CKMT1A, BRINP2, GAS7, TTN, LGI4, PTPRR, FTCD, CA7, OPRM1, KCNH5, POU6F2, HERC1, SNRNP25, ZGLP1, KATNB1, CEP15, GLCCI1, HOOK2, GLT8D1, UNC5A, RBAK-RBAKDN, CDK20, SHC3, VPS41, SAMD12, ZNF391, ACTN2, MCUR1, PRKCB, SVBP, PGP, PTPN5, HSPH1, SMDT1, RANBP17, EVL, PREP, OSBPL10, ADAM19, RTN4RL2, DCAF4, ELP1, CMAS, HIVEP1, KCNC2, RIMS2, RTN2, ZCWPW2, DOCK3, FFAR4, NOL6, DGKE, MTFMT, PPFIA4, SLC6A7, NUAK1, TNNT2, ZNF385B, SLC30A7, TTF2, MCF2, B4GALNT1, MET, TMEFF2, FANCA, STAT4, MPHOSPH8, SERP2, FAM185A, EPHA10, PTPN4, HRH1, KCNF1, BMAL2, NMNAT3, UQCC4, INO80C, PANK3, JPH1, ITGB1BP1, REEP2, RNF24, GLMN, CELF2, DTX4, LASP1NB, DGKI, SANBR, KIF5A, SLC2A6, CPSF1, SLC2A13, SYNGR3, ANO3, ALS2CL, ZFP64, RGS7, TRPM7, ARPC5L, CDKL2, RND1, MED12L, PWWP2B, SLC30A4, MIS18A, GPHN, GGCT, SRGAP3, YPEL1, STRBP, RORB, OTUD7A, CDH18, WDR17, PDE2A, ONECUT2, NAGPA, TOR2A, CNST, ADD2, DNAJC5G, GLT1D1, TAGLN3, SLC43A2, SEC24C, ALG8, EXD2, RFPL2, TYRO3, DAPK3, CAMK4, ZNF821, FIG4, NPLOC4, HINFP, RAB26, HCN1, KCNV1, SLX4, AP5B1, CAPRIN2, ZNF566, PLAGL1, CARTPT, PAK3, RAP2A, SSBP3, PIGZ, KIF3C, SLC35F3, HTT, PCLO, CIART, HIVEP2, MMP24, DYNLT2B, KCNQ3, SCN2A, PIP4K2C, GPALPP1, FBXO27, MAST1, TRHDE, CAMK1D, NRN1, KCNH3, CARNMT1, BRPF3, FRAS1, MCCC2, PTPN14, FLRT2, KLHDC3, ABTB1, TMEM175, TAF4B, DCBLD1, PTPRD, NWD2, FOXP1, ABCA6, CDC25B, PIAS2, ABCA10, ZNG1F, INA, CACNA1C, ATP2B1, TOMM40L, KCNH4, PRAG1, IER5, EPHA3, CCSAP, BCL11A, PATJ, SHCBP1, FXYD7, PHTF2, PLA2R1, ARHGEF17, ABLIM2, SLC8A3, CDKL1, SEPTIN11, ABI2, DDX51, POM121, ENTREP3, SNAPC4, CFAP221, STAMBPL1, COMMD2, LDB1, RPS6KA3, EPHA4, AKAP6, OPRL1, SCN8A, USP28, EPHB2, PARP11, SGCE, TTC9B, CRHR1, DCX, CHD5, AMER3, ARPP19, BRSK1, CWF19L1, DYNC1I2, PTCH2, COX7A1, ME3, SYT16, MICOS10, TMEM121B, KLHL35, GRAMD4, LYRM4, CLVS2, CDKN2D, PCSK2, GRIN2A, ENO2, SGTB, FADS3, CHGA, TCERG1L, PRICKLE1, CHST1, C2CD4C, TANGO2, KIFC2, PRMT9, PDE4C, SNX32, SEC24A, CES4A, MEST, ATG16L1, GATB, HACL1, NTNG1, DLK2, TBC1D24, GRM2, B3GLCT, AGBL4, SCN1B, LMO7, TMEM150C, PDZRN4, HACE1, SNRPN, STYXL1, RSPO2, CNTNAP5, RHBDL3, HYLS1, RAD51D, KCNC1, MICAL2, CCNF, CRABP2, STMN1, UTP4, ICA1L, ZBTB46, TMEM62, CNKSR2, MYO1D, MYO5C, TTC9, ATCAY, GDAP1L1, PCDH7, MRTFB, COG1, TMEM183A, CACNA2D3, ZNF419, SNF8, GPR26, TARBP1, YEATS2, METTL6, NXF1, CKMT1B, IGSF9B, DLGAP2, TRIM66, LONRF1, ADCK1, DFFB, GMCL1, RGS4, ZNF786, LRFN5, HRH2, DHDDS, FSD1, MSS51, CEP170B, OPA3, OPTN, ADCY1, TRABD2A, C2orf80, CCDC175, MEIS3, CAMKK1, OCIAD2, PRDM8, PSD3, INTS6L, SV2B, SRPK1, KCNT1, NAP1L2, BEND5, DIRAS2, GPR63, RASGRF1, PACS1, QTMAN, PITPNM3, FBXO41, SYN3, RNPS1, SEMA3E, ZNF250, TTLL12, OTOGL, GNPTAB, ZNF519, PDP1, UBAP1L, GPLD1, RNF175, DUSP3, PTPN3, DRG2, RAB24, ZNF233, CNTN5, P2RX5, UNC79, KCNK1, CCNYL1, LIG3, GSDMB, RTN4R, FOXP2, NRCAM, GARNL3, SLC30A3, AHNAK2, ZFR2, NEGR1, CBFA2T3, FBXL2, VIPR1, AMPH, HTR1F, NKAPL, RFXAP, GRHL1, RIMS3, CTC1, TRMT9B, CACNB2, SLC25A22, KCNA4, RAB40C, TUBG2, SEMA3A, SEC24D, MTBP, DGKA, TSPAN13, CACNA1A, CIAO1, WNT10B, ZNF200, MICU1, CTNNA2, LRATD1, SNTG1, NOXA1, SRSF12, CCDC62, ASXL3, NGEF, GCA, MYOM2, CYP46A1, AP1S1, HOPX, FAT3, LIMD2, PNMA5, SLC12A8, EXTL2, CROT, MYT1L, SLC25A12, SLC7A8, EXTL1, PLXNC1, ADAP1, TDP1, ARHGAP26, SLC35A1, DGKB, NOS1AP, SUPV3L1, KIAA0408, TSPAN5, JAG2, GRIA2, RMDN2, MOB2, ACVR1B, DNAJC1, MAP1S, PUS7, TRNP1, SYN2, LSM11, FSTL4, KYAT1, ATP8B1, ADAMTS8, GUCY1A2, DDX25, ASPDH, TRIM46, SLF1, CELF5, STAC2, ART3, SNX16, PRKACB, TOM1L1, HTR2A, MEMO1, GLRX2, PAK5, PARP16, UNC13C, SYT7, TBR1, NMT2, TMEM74B, SLC43A1, TXNDC16, SEMA4F, MAGI3, ZDHHC23, CDK5R1, DRP2, IPCEF1, SHANK2, AP1S3, SEC14L5, TMEM191C, PPP6R1, MOSMO, TMEM63C, PEG3, LONRF2, SATB2, RTN1, ELAPOR1, KCNIP3, ADCYAP1, FNDC4, ADAMTS19, SYT4, ZNF449, GLCE, TCFL5, KCTD1, HS3ST5, AP4S1, FZD3, RBFOX2, SLC25A45, SLC16A10, CABP1, TMEM38A, PDE1A, SNCB, ANKS6, CDKL5, SLC36A1, BMPER, BEGAIN, TTC9C, SOHLH1, INPP4A, NKAIN2, ADGRA1, MTARC2, PLAG1, ZNF280B, OSBPL5, SLC17A7, SPTSSB, NCR3LG1, UTP14A, OLFM1, LINGO2, MAL2, CCK, MNAT1, NRXN1, TIAM2, ATF6B, CDK5R2, CNNM1, MTMR12, AACS, RIMKLA, FAM153A, SLC17A5, CABIN1, KCNA2, CRLF3, CEND1, STMN3, TBCE, STX3, MAPK11, DOC2A, KCNJ4, TRIM54, STRIP2, ZNF254, ARL17B, GPATCH8, ECM1, PDP2, VSTM2B, OSBPL6, RNF123, RIT2, PIN1, CCR10, CPNE8, EML6, ASNS, ADAMTS13, ABCC8, USP9Y, COPG2, ABHD11, ZNF880, ITGA3, LPCAT4, RFTN1, RDH13, SCAI, TMEM178A, RAB15, LRRC28, ZBBX, SH3PXD2A, SYT1, VSNL1, CX3CL1, ARHGAP32, DIAPH1, REPS1, SLC6A17, CPNE7, CHRD, RAP1GAP2, NCALD, AHI1, FAM81A, GOLGA8B, PLEKHA5, PACSIN1, FAM131B, ARK2C, HECW1, NEUROD6, SELENOO, DPY19L1, BAIAP2, TIPRL, AAK1, C2CD5, RABEPK, ABCA9, FLCN, UNC13B, GFM1, PIK3C3, ANKRD24, LZTFL1, RGS11, P2RX6, NLN, MYH10, CAND2, SEC31B, GAS2, POLH, CDC40, CRYM, SBK1, WNT3, LHFPL5, SVOP, FAM171A2, GDA, SULT4A1, RPH3A, CRACDL, CORO6, AGAP6, PDK3, CAMK1G, DMTN, VPS9D1, ADGRL2, N4BP2L1, TRPM2, BBC3, SLC38A6, FAHD2A, CFAP36, MYSM1, TIPE1, RSPH3, RHOBTB2, SPIRE2, STYK1, GRM7, ZNF16, PTCHD1, ZNF365, FGF17, GRM5, DLG5, MATK

Column: 41380_2022_1621_MOESM2_ESM.xlsx-S1-gene_sets-exPFC2
Caption: All **1**  Supplementary tables
Genes (1367): ZBED8L, GART, HNRNPU, MAPK12, ST8SIA3, ADAM23, RPRML, ABCA6, ZC3H7B, RIC8B, ALKBH8, EPHA10, CCKBR, MAN1A2, GPC1, COL6A1, CTH, ARRDC1, KCNG1, MYO1D, PRKAR2B, COG2, CDKN2D, SYT12, PRAG1, NRGN, KCNA2, SKAP2, SATB2, ATG2B, ZNF429, RAB3D, ZNF557, DFFB, ZFYVE26, RALYL, OSBPL6, TAMALIN, NECAB2, OPTN, SHROOM3, RGS17, MSS51, HECW2, ZRANB3, CCDC57, ZNF658, MED6, SLC8A1, ABCC8, ZNF827, DNA2, SLC38A6, SH3GL2, HOMER1, PNMA3, OSBP2, TCTA, TXNL4A, GUCY1A2, SYCE1, NEUROD2, CROT, ESYT3, ANKRD31, FTCD, TSHZ3, SLC45A1, PDE2A, DPP10, MTUS2, NETO1, HERC1, GPR161, UPP1, GRIA2, CACNB3, SV2B, SLC12A2, GNB5, CAVIN4, TSLIG3C, SLC33A2, KALRN, SANBR, CABP1, CDH9, HARS2, DGAT1, C15orf61, RBFA, SLC38A11, DMTN, HECTD4, CRELD1, SPAG5, STRBP, STOML1, TMEFF2, ARPP21, GLCE, SGSM1, ASXL3, RUNX1T1, NHLRC3, RBM48, PDE1B, RBM11, CRHR1, TTL, GRM2, CAMK1D, ATP2B1, ANKRD27, SARNP, TTC9B, TASP1, SNRPN, SNRNP25, ADCK5, TRIM36, CYP4X1, NRG3, SLC29A2, ADCK2, AHNAK2, RNF144A, NLN, ACAT2, FLCN, DLGAP1, E4F1, MPPED2, MTMR7, NOXA1, CTU2, PRRT3, MCCC2, OPN3, EFNA5, ZFTA, RAD1, CMC2, COL12A1, PDZD7, TMEM175, CA11, NGEF, ZNF449, TGS1, DLK2, AAGAB, TPRN, SEC14L5, DTNB, SPATS2, TESPA1, FAM171A2, GLRB, LRATD1, ELP1, CACNA2D3, MNAT1, LNX1, CELF5, FAM81A, TAFA1, CAMK2D, RAB27B, SLC7A8, ZNF365, SDHAF4, TANGO2, ZNF385B, C1orf174, DGKH, TTC39B, DCAF6, FRMD8, EPHA4, OXR1, MRPS5, FASTKD3, TFPT, TOX, FBXO10, DPH2, SYCP2L, EFCAB5, COG3, FTH1, PRDM8, SRRM3, CDK5RAP1, VPS13A, NIPA1, DCLK1, MMP24, C2orf69, NREP, RBBP8, PRDM2, SFXN1, SLC9B2, C1orf162, KLHL42, UNC5A, MED12L, TIPRL, NEIL1, TMEM196, UNC79, GOLT1B, HEATR4, SLF1, KLHDC4, SYN2, ZNF684, SLC4A1AP, ABLIM2, ZNF124, SMARCAL1, STK32C, RHOBTB2, HS3ST2, IRGQ, PPM1A, DOCK3, PLEKHA5, CHKB, STYK1, RAP1GAP, SATB1, PPFIA4, NDUFA10, MEF2C, CACNB2, CACNA1D, GABRB3, SLC19A2, SCN1B, CRYM, TSEN2, CYRIB, TRAPPC2, TRIM54, LAMB1, STEAP2, ME3, COL5A2, ICA1, ELOC, APBA3, ELAC2, ABCB9, ASB6, CTNNAL1, ITGA2B, ISG20L2, TMEM14A, ANKRD62, DNAH14, SIRT5, FOXP2, TSPAN17, IPO11, ICA1L, CAPS2, CRABP2, FGF17, TMEM131L, NTNG1, SMARCB1, STMN2, SAP130, CDK7, FNDC5, PTPN5, NRSN1, ITPR1, SLC30A3, KCNJ9, KCNH3, CCPG1, CEMIP, KIF5A, GRHL1, FBXL2, UNC13A, EFR3B, PDCL3, P2RX5, ZNF496, GNPNAT1, RPS6KL1, TBC1D19, ALS2CL, MVD, KLHL35, ENTR1, ABCA9, GPR61, SCLT1, MTX2, CADPS, NMT2, RIMS1, SLC12A5, ZNF343, POU6F2, GPRIN1, RFWD3, PNKP, SLC75A1, GRIN2A, WDR75, NPLOC4, STXBP1, NUDT11, GNB3, TPBG, DGKE, ATXN7, CCR10, MAPK11, NOL6, ANAPC7, MZF1, POLR1A, MSANTD3, LONRF2, KIFC3, TRIM17, ZNF133, TMEM150C, TIAM2, IFFO1, PPIP5K2, KCNQ5, MGAT5B, SIDT1, TMEM62, CBLN4, SCN3B, ELAVL4, SLC6A7, FMN1, FRRS1L, LINGO1, GPR26, LRIF1, TARBP1, SMIM43, HCFC2, ANO5, DYNC2LI1, CARMIL1, PTPRT, ABRACL, PPHLN1, METTL6, NIPSNAP3A, PDZRN4, KBTBD3, GAS7, CASP2, FRMD6, ABCA10, SLC13A3, GPR180, FSD1L, AARSD1, SLC36A1, RGS4, RAD54B, PTPN2, CACNB4, BTBD8, PDP1, CD276, KNTC1, POLN, CUL4A, RIC3, PTBP3, MAST1, ONECUT2, MAP2K5, DBF4B, SEC31B, INPP4A, SSTR2, MARK1, TMEM243, USP43, ANKRD30BL, DGKB, OPRM1, DNAJC2, GMCL1, ERO1A, CEP57L1, LAMA2, RUFY2, AP1S1, HMG20A, ZNF786, GRAMD4, UGGT2, TTLL12, HEXB, CPSF1, RINL, MICU1, PRKCB, LRFN3, ACVR1B, ARHGEF3, ERC2, OGDHL, TRPM3, GLRA3, RIT2, WDR97, PRICKLE1, BCL11A, SLC6A17, KHDRBS3, OSBPL10, ATG16L1, ANKRD24, RHBDL1, HIVEP1, CDKL2, CDKL5, OTULIN, MYO5C, ARL4D, INCENP, PTPRK, ZDHHC11B, SYNGR3, DENND10, MSRA, NUDT4, MFN1, XKR6, AGBL4, SYT4, PLA2R1, CEP20, HMGXB3, PEX6, GYS1, MICAL1, PRKAG1, RPH3A, ARPP19, SRRM4, UTP6, LRTM2, STPG1, BAK1, CNTN3, RHOBTB1, FXYD7, CNTNAP1, STARD13, WNT10B, SNED1, RRP7A, LIG3, EPB41L4B, CUX2, TRHDE, AFG1L, ZNG1F, ARHGAP39, ASNS, ERCC8, PKD1, PRKAA2, SCAI, SYCP2, ADCY9, USP9Y, PC, NCR3LG1, TRO, SLC45A4, RUNDC3A, GCLM, CIAPIN1, SLC60A1, LSMEM1, RIMS3, NRCAM, GRIK3, SAP30, DOP1B, CIZ1, NCALD, DORIP1, FILIP1L, OTOGL, LRRC2, KYAT3, EPHA3, GEMIN6, SIAH2, KPTN, NPTX1, POLR3A, CLEC2L, MYO5A, SLC35D4, RASGRP1, ATG5, FAM151B, PRMT8, CORO1A, MOB2, GDA, RTN4R, PDCD11, ADAMTS8, COX7A1, PRKAB1, BUD13, RNF208, LRFN5, SLC8B1, GAPVD1, INF2, MICOS10, CIART, ADAMTS19, ESRRG, SEC24D, FANCD2, MCRS1, GULP1, EML6, CAPRIN2, RTKN2, PAK1, C3orf18, PDE1A, CDH18, FYRD1, DIAPH1, KCNB1, CNNM1, KATNB1, GPLD1, ADGRB3, SMIM7, ZNF233, INHA, CERS5, HAGHL, FRAS1, DYNLT3, ZNF764, PNMA5, TMEM121B, SKP2, PDE7A, STXBP5, FSIP1, RAB11FIP4, DRG2, BRPF3, SLC39A3, RHBDL3, DZIP3, RTCA, UNC5D, SEMA3A, L1CAM, SLC25A46, LSM10, COG1, SNAPC4, TRIM45, CARS2, TUBGCP6, HTR2A, NOPCHAP1, CAMK1G, GALNT9, GRIA3, ARHGEF12, DCC, ATP6V0A1, KIAA0408, CDH10, ATP2B2, MYLIP, MORN4, ALG5, RAB9B, NAGPA, ARHGAP32, PLEKHA1, BRCC3, RBM4, ATP8B1, EPHB6, AMDHD2, STH, ABTB1, RNF175, FBXO41, KCNK1, ANKRD30B, LIN52, NDFIP2, GLMN, IPCEF1, STYXL1, MGAT4C, NPIPA1, CEP76, TOLLIP, ZDHHC23, HECW1, CCDC144A, POLH, NEGR1, NAALAD2, TOP6BL, CADPS2, ADCY1, SEMA4A, CARNMT1, RAB37, YEATS2, SIRPA, TEDC1, PARP3, LRSAM1, NIN, KCNIP4, AGAP4, KCNIP3, GPR63, B4GALT7, CCDC110, B3GNT4, SLC25A36, UBE4B, LPCAT4, TRABD2A, CPT1B, EPHB2, HCN3, MICAL2, FAHD2B, ALKBH6, CTDSPL, DZANK1, CDK5R2, NEDD4L, KIAA0513, ARHGEF2, BRINP2, C11orf87, OPRL1, RTN4RL2, AKT2, TUBE1, INTS6L, TRPM7, SYT5, SOHLH1, TRANK1, VPS9D1, SMG9, RRP12, GUSB, ZNF654, MAPT, STT3B, PHOSPHO2, GARNL3, STX1A, MLIP, EPHX4, IGSF9B, GALNT11, PCNT, PEG3, AGAP6, SERPINF1, THEM6, MTBP, CAMKK2, EFCAB7, TUBG2, HSPA14, ZDHHC13, SCN3A, DDX25, CCDC28A, PIN1, HDAC4, KIAA1549L, KLK7, PLXNA2, CBLN2, STK40, CTC1, RPE, EPB41L2, ADAMTS10, TENT2, USB1, VPS33B, TATDN1, ATL1, FBXO44, FSAF1, ADAM19, NTAN1, KHDRBS2, NWD2, OLFM3, MTHFR, SLC35E3, SLC35A1, BMAL2, PLCB1, RABGAP1, PDE4A, ABCC5, PCSK2, IFT122, PPP1R16B, DNAJC18, BZW2, MAPKAPK5, PPP1R7, MYH10, ZYX, BTBD6, KLHL8, CHGA, EPB41L3, WSB2, FOCAD, BDH1, SIRT3, EME2, TRIM14, PTPN4, TAF1D, RCOR3, ATRNL1, LDB2, BPNT1, CATSPER2, UROS, KCNT1, LRRTM3, SLC9A1, ZFP64, FADS6, ENC1, DCAF4, SCPEP1, GABRD, SLC6A15, CRCP, CACTIN, CKMT1A, UBAP1L, PUS1, THRB, RNF25, MTCL1, CCDC14, CDON, ELP3, ATAD3A, DYSF, THBS3, STMN1, SLC16A10, RDH13, PASK, NAB1, CCDC34, EFHD2, HSD11B1L, DLG1, FCHO1, NMNAT1, GAP43, RIMKLA, CPNE9, STX3, ZNF738, RASGRF2, PIM2, ZNF71, MPP7, AMER3, CES4A, INTS1, DLGAP2, TRPM2, BBIP1, SH2D5, RNF207, GEN1, CCNYL1, DENND3, SERGEF, LRRC39, STRIP2, TMEM101, CCDC24, R3HDM1, SYNGR1, PLEKHM2, USP28, ASPDH, SNTG1, GMPPA, ABHD11, ZNF562, GABBR2, PISD, MCF2, ZNF461, CHN1, GRM7, RANBP2, SLC4A10, TBR1, CD99L2, LARP1B, ARHGAP26, COMTD1, ZNF774, PHTF2, SLC26A4, PRKAR1B, MYSM1, POLE, TMEM116, ST8SIA5, ITGA3, PARP8, SLC2A6, PER2, SUMF1, KCNV1, SORCS1, NIPAL2, PANK3, CDKL1, AHI1, CHST1, RBP4, DRP2, SNX24, MAP3K12, GSDMB, KCNC2, CACNA1G, WDR74, MPPED1, UNC80, PTPRR, NPAS2, NDUFA12, CIP2A, XYLB, MYO15A, FKBP3, VSNL1, C1orf216, CCNF, MCF2L2, GLRX2, BRINP3, SEMA6D, PDZRN3, FOXRED1, SYBU, EIF2AK3, RHOT2, DUSP3, ADCYAP1, VWA5B2, PILRB, CABIN1, FRS3, LGI3, NAT14, PDE4D, TRIM9, NECAB1, FAM234B, ABCA7, ARHGEF7, MANEAL, SYTL2, DNAJC1, RND1, FAM117B, RSRP1, NUDT22, CCDC138, LZTS3, RAB40B, ANKRD18B, FAM220A, LHFPL5, MAL2, ADRB1, HID1, L3MBTL3, TPMT, FKBP11, GNPTAB, SLC30A4, PTCHD1, PAXIP1, SPATA2L, MPND, TSPAN13, TPRG1L, SLC29A1, PACSIN1, OSBPL5, ZNF540, ULK3, CPNE4, KIAA1614, CARTPT, TMEM169, HR, BAIAP2, LINGO2, PUS7, STARD4, FHL2, HPCAL1, PI4KA, BBS7, GTF2H1, AP4M1, LZTS1, KIF3C, YIPF1, TBCEL, SLX4, RXFP1, DNAJC14, KCNH5, FAM131B, VSTM2B, TMEM44, CRACDL, VTI1B, FSTL4, FSD1, RYR2, SLC41A2, EXTL1, SLC43A1, RASA2, SMYD2, RNF34, ZNF681, GLS2, CORO6, TCERG1L, REPS2, NKAIN2, FMC1-LUC7L2, AP3M2, CNST, LDB1, HTR1F, MRPL32, CPNE7, DRC4, ACTL6B, WDR46, HOOK2, ATAD3B, GDAP1L1, ABI2, ZBTB46, GOLGA7B, CCDC7, MED8, GRB14, ZNF771, KCNS1, NPM2, WDR17, UNC13B, GPRASP1, ACD, DUSP14, CBFA2T3, GTF3A, PPP1R21, HRAS, QTMAN, PAQR4, ZNF567, ZER1, OTUD7A, SSX2IP, MED31, AP3S1, AGAP2, TDP1, CACNA1A, BICDL1, AMIGO1, ABCC10, DYNC1I1, PLEKHA6, ZNF335, KCNMA1, RASL10B, SHANK2, BLOC1S6, CUL9, JRK, LRRK1, ACBD5, ASPSCR1, TRAPPC8, ATP13A3, BMAL1, SYT1, VEZT, DGKI, NDST3, RELL2, ZNF446, CACNA1B, PKNOX2, NYAP2, REEP1, TMX3, MTFMT, KCNS2, ARK2C, CRYGS, SLC39A10, ZNF620, RFNG, STK11IP, CHRM3, BMPER, DVL2, CNTN4, TGFBR3L, ADK, AHCY, DPH1, ARID5B, TYRO3, MYOM2, PLA2G15, KCNN1, ABHD13, PHLDB2, TBC1D24, SLC43A2, SNCA, ITPKA, ERCC5, AXIN1, PCDH11X, SELENOO, PPM1L, ADAM11, ITGB1BP1, PDE3B, BEND5, IRAK1BP1, EPB41, TMEM268, STXBP5L, FANCA, RORB, CNNM4, STX1B, TRAF6, NEUROD6, NAE1, GDPD1, SYT7, TMEM178A, FBXW9, SUSD1, MAN2B2, SLC35F3, DHX33, DSN1, MPHOSPH8, DNAJC11, PHKG2, P2RX6, TMEM151B, TBC1D25, ATP6V1G2, NLK, FAM135B, PIGZ, TM6SF1, FBXW7, ZNF566, TVP23A, CHD5, HRH1, NISCH, PRR7, PDE4C, MICAL3, EEF1AKMT2, SFI1, APOL2, SAMD10, PAK6, MAGI3, SYT13, PHACTR1, STAT4, HACE1, RARB, PRKAG2, FBXO16, KBTBD11, PLXND1, RIMS2, ZNF382, CPSF3, WDR44, NRG4, PIK3R1, CDHR1, ZCWPW2, CALCOCO1, TAF5, PRR14L, FLRT2, ZNF419, GLB1L3, SEMA3E, POC5, NIT2, RFC4, USP35, RNPS1, TRIM31, NAT9, TWF2, ADD2, ATF7IP2, KLHL36, KLHL17, BDP1, NSMAF, PIK3C3, NQO2, P4HTM, CEP15, ZCCHC7, CPNE5, RCE1, SVOP, PITPNM3, ANO3, FAT3, ANXA4, ASTE1, PROSER1, CSTF2, SPTSSB, PDIA5, JPH1, DIRAS1, ELAPOR1, SLC20A1, RPUSD3, DHDDS, TSG101, HIC2, SLC2A8, NEURL1, COA6, MRTFB, WDR36, AP1S3, PIP4K2C, DPY19L1, SRSF12, R3HDM2, MAST4, RASAL2, TMEM181, SORBS2, WASHC2A, GPATCH8, SUGP2, PTGFRN, PACS1, FAXC, PLAGL1, PPRC1, PRMT9, ANAPC15, DNAH1, HMGCR, ACTN1, FAR2, C2CD5, CDAN1, CAP2, GLS, ALS2, KANSL3, KLHDC3, SCMH1, C1orf115, ARMC9, SYT14, FBXW2, GPHRA, ARHGEF28, CDH22, UBE2G1, SYP, TAF4B, LYNX1, ACTR2, AP5B1, CNTN5, LMO4, ROCK2, SNF8, ANKRD50, RAB11FIP5, STAC2, PKDCC, FKRP, PRKAB2, RAB33B, CIT, LMO7, GCNA, PTCH2, TMEM177, SYT16, PAK5, HSPA4L, TOM1L1, TRPC1, CELF2, L2HGDH, CLBA1, HECTD2, ART3, TNNT2, NTRK3, SNX10, IMPA1, GAS2, AACS, DNAJC5G, LYSMD4, LRRC40, NR3C1, OXNAD1, KCNAB2, GPR158, FAM153A, VIPR1, GJC1, UGP2, FAM13A, TSLIG1, IQCE, UBE2T, CLVS2, LYRM9, TMEM63C, SNTB2, RAPGEFL1, HRH2, IAH1, PWWP2B, KCNA1, FGF9, CAMKK1, CHN2, RMND5B, GFRA2, CABYR, ZDHHC21, RGS7, PPIP5K1, PCSK1, SEPTIN11, CDH12, NEFL, RAP1GAP2, IFTAP, SYN3, MTARC1, SERPINI1, RGS6, TDRD6, TPPP, PRELID3A, DMPK, SETDB2, WDR37, CLDN12, ANTKMT, PWWP3B, ZDHHC7, KCNH4, SIRAL1, EVL, RNF112, KIAA0930, NIM1K, VRK1, RAB40C, PHF23, C3orf80, LRRC28, TMEM38A, SCN2A, NSD2, FTSJ3, NUAK1, CEND1, CHTF18, SAT2, TCFL5, MEST, CPOX, RCOR2, MCHR2, RAB15, SAMD14, MAP6, CKMT1B, LSM11, CUX1, TFB2M, GSE1, IGSF8, CSMD1
